Source: Rummagene, which extracts columns of genes from supplementary tables. Genes are given as human symbols even where the study used another organism, and not in the table's order.

Genes (11): ARID1A BAP1 CDKN2A KDM5C MTOR PBRM1 PTEN SETD2 TERT TP53 VHL
Column: JKCVHL-11-013.nxml-Table_4-Gene_n

Paper: PMC11296887
